Paper: PMC8931357
Gene lists read by software from the paper's tables and supplementary files (Rummagene). Names were converted to human gene symbols, whatever the organism studied; row order is not kept.

Column: main.nxml--Primers
Caption: and β-actin expressed by arbitrary units. The sequence of primers can be found in **Table 1**  Primer sequences used in qRT-PCRMMP-9MMP-12TIMP-1NF-kBTLR-2TLR-4GAPDHβ-actin
Genes (6): GAPDH, MMP12, MMP9, NFKB1, TIMP1, TLR4
